Paper: PMC7339782
Source: Rummagene, which extracts columns of genes from supplementary tables. Genes are given as human symbols even where the study used another organism, and not in the table's order.

Column: mmr-22-02-1155.nxml--Gene_name
Caption: hub genes in the yellow and turquoise modules are listed in Tables II and **III**  Top 10 hub genes identified from the PPI network of genes in the turquoise moduleNIPBLLRPPRCGPBP1UBE3AHERC1RNF214CCNHDYRK1ASTAMCCT2
Genes (10): CCT2, NIPBL, STAM, UBE3A, DYRK1A, GPBP1, CCNH, RNF214, HERC1, LRPPRC
